Paper: PMC10090467
Gene lists read by software from the paper's tables and supplementary files (Rummagene). Names were converted to human gene symbols, whatever the organism studied; row order is not kept.

Column: DataSheet_1.docx-0-Antibody
Caption: Antibodies and their working concentrations used in this study were listed in **Supplementary Table 1**  Click here for additional data file
Genes (8): ABCB1, ABCC1, ABCG2, GAPDH, SLC22A7, SLCO1B1, SLCO1B3, SLCO2B1
